Paper: PMC12480548
Gene lists read by software from the paper's tables and supplementary files (Rummagene). Names were converted to human gene symbols, whatever the organism studied; row order is not kept.

Column: 41467_2025_63685_MOESM4_ESM.xlsx-Fig_2-Unnamed_1
Genes (7): CD44 CDC25A EFNB2 HNF1A MYC THOP1 TRIM24
